Paper: PMC11284049
Gene lists read by software from the paper's tables and supplementary files (Rummagene). Names were converted to human gene symbols, whatever the organism studied; row order is not kept.

Column: Table_1.csv--Table_S1_Ferroptosis_and_fatty_metabolism_regulators
Genes (687): NOX3 SDHA TTPA IFNA17 HSPA5 ALDH1A1 ACAD10 CISD3 TAFAZZIN MMAA HELLS IFNA10 MFN2 SIRT2 P4HB CD36 LGALS1 PGRMC1 BRD4 SRC PTGS1 IFNA1 IFNA21 IDO1 EMC2 DAZAP1 PRXL2B PTGES2 PPARD ACOT2 ABCC1 FMO1 NT5DC2 FTMT HMGCS1 CP ALDH2 NTHL1 BMAL1 GLS2 ACSBG2 HTD2 ACVR1B ETV4 HACD4 CIDEA ACAD11 AKR1C2 ACLY PCCA ACBD7 PROM2 UROD HSD17B11 SIRT3 CCDC6 ALOX15B HPGDS GAPDHS ACSM6 NR4A1 PTGR1 ACOT1 ADH7 NCAPH2 ALOX12 DCAF7 USP35 INTS2 CS CYP2C19 ACSL1 SENP1 GLUL PARP9 FADS2 MT1G BPHL DBI PHF21A CFL1 PANX2 AEBP2 IL6 NSDHL CA4 BAP1 GALNT14 DUOX2 H2AZ1 UROS LONP1 MAPKAP1 PROK2 HSD17B3 HAO2 CRYZ SLC25A20 GPX1 UBE2L6 SNX4 DPEP1 SIRT6 NDRG1 SIRT1 ABHD12 DHCR24 HSD17B8 MMD NOX1 ADH6 CREB5 PARP2 LYRM1 HSPH1 ALOX15 SUCLA2 MDM2 ELOVL5 PEBP1 CD1D ALOX5 VDR FABP1 ATG7 KDM3B LIFR AQP8 NOX4 ACACB RB1 IREB2 FASN TOR2A CDKN2A ACSL6 ALOXE3 ACOT13 YWHAH PML CDH1 ACSF3 TIMP1 MPC1 PARP16 ACSBG1 ELOVL3 MAP3K14 LIG3 SESN2 NEDD4 KDM4A PCTP APEX1 PHKG2 TFAM HILPDA PTGR2 SUV39H1 ABCD1 PLA2G6 PHYH PEX6 STK11 TF MTOR MCAT EGLN2 CHMP6 SMPD1 ATF2 QSOX1 PTGS2 SOCS1 AGPS ACO1 FAR1 LCE2C SIAH2 SLC25A1 ASAH2 WIPI1 NFE2L2 KIF20A CARS1 PTPN18 GSTM1 ALOX12B MEF2C PDHA1 BACH1 BID NCOA3 UGDH HSP90AA1 CA6 MAPKAPK2 GGT1 PARP11 CYP4A22 DECR1 DPEP2 CYP2U1 GAD2 MECR PANX1 MIX23 NBN AKT1S1 MARCHF5 CEL AGPAT3 ADAM23 MDH1 CYP4F8 ACOT7 IDH3B WWTR1 ACO2 LGMN PARP6 SLC25A17 PPT1 FABP4 OSBPL9 CD82 FABP2 HMGCS2 PPT2 TRIB2 PARP1 ACSL3 NUDT19 NQO1 MORC2 HCCS BRDT MTF1 MICU1 SQSTM1 ACSS1 NFS1 MYB PCCB PAQR3 ODC1 PPARG ATG4D MLST8 IDH3G CISD2 PARP15 ZEB1 VNN1 ACOXL ACADVL CYP4A11 AQP5 ULK1 CYP1B1 HIF1A CYB5R1 ACBD4 BCKDHB AR CISD1 CPT1B ANO6 FZD7 MAOA NCOA4 IFNG PRDX1 PTEN CAV1 TLR4 GABARAPL2 ADH5 HACD1 IDH1 LTC4S PRKAA2 CTSB SLC39A14 SNX5 KRAS PON3 SUCLG2 CYGB AMACR AQP7 MGLL GOT1 HACL1 TMBIM4 IFNA13 KDM5A TECR ALDH9A1 THEM4 ECI2 NDUFAB1 HMGB1 SCD MTDH G0S2 PTPRG SREBF2 SAT1 PRKAA1 SCD5 FLT3 SLC11A2 SREBF1 GCDH INMT KLHDC3 RDH16 MMUT POR MGST1 IDH2 ACOT4 COX4I2 D2HGDH AHCY ECHS1 ELOVL7 AQP3 ELOVL4 TFRC TRIM26 AUH OTUB1 PARK7 ACBD5 BLVRA HADHA LAMP2 MIB1 AMN ACADM SLC22A5 CRAT SMAD7 HSD17B7 SLC40A1 PRKAG2 CHMP1A FTH1 NR1D1 PTGES3 NOX5 OLAH NEDD4L DNAJB6 PARP12 MAP3K11 CDO1 IL1B DHODH ALOX5AP PIEZO1 PECR WIPI2 FNDC5 GDF15 RPTOR CPT2 DUOX1 MLYCD ATP5MC3 TP53INP2 PRKCA NR1D2 MIB2 ACOT12 DDR2 AWAT1 PEX10 MAPK1 ADIPOR2 CPOX CROT KDM5C CYP8B1 PTGDS CBR3 RELA TGFB1 PARP14 ACAT1 GABARAPL1 BRPF1 CPT1A FANCD2 FXN MTCH1 GPD2 ATM ALDH3A1 ELOVL6 ACOT9 HADH THEM5 GJA1 PARP4 PPARA ELOVL1 KEAP1 S100A10 ACSM3 MAPK14 YTHDC2 NUPR1 GGT5 ADH1C NUDT7 USP11 BMPR1B CYP4B1 IFNA5 CYP4F3 ACADL ERP29 TECRL TSC1 CPT1C BRD7 USP7 ACOT8 EZH2 NOS2 PDSS2 ACADSB LDHA HCAR1 EPHX1 SLC3A2 NR5A2 PON1 ATG3 CIRBP HSF1 GCLC SNCA GRIA3 TFAP2A FADS1 IFNA6 TDO2 KLF2 FGF21 LTA4H MIOX ATF4 PGD ACOX3 FH SMG9 G6PD NF2 ETFDH BECN1 ACAT2 HSD17B12 SELENOI HSD17B10 CDC25A GLRX5 CBR1 PLA2G4A ACOT11 GPAT4 PARP8 COPZ1 PDHB PPP1R13L TBXAS1 GPX4 ABCC5 CAMKK2 TMSB4Y METAP1 CYP1A2 GRHPR ADIPOQ CDCA3 TRIM21 HADHB FTL MAP1LC3A IL4I1 GPD1 BEX1 PCBD1 ACSL4 ELAVL1 HRAS PIR ALDH3A2 CYP4F11 PTPN6 ACBD6 TBK1 ALDH7A1 ATG13 CREB3 MAPK3 KMT2D KMT5A TNFAIP3 SLC16A1 EGR1 CDKN1A MLLT1 AIFM2 TRIM46 PRKAB2 ADH4 FOXO4 VDAC2 ISCU BCAT2 IFNA16 CHMP5 MUC1 ATF3 CYP1A1 TIMM9 HIBCH HACD2 YAP1 STING1 TERT RICTOR HSD17B4 POM121L12 SRSF9 KDM6B EPHX2 TFR2 LCN2 GPX2 PON2 ULK2 DECR2 PTGES SLC27A2 SLC38A1 PTGIS GCH1 RETSAT PEX12 CHP1 ME1 ATG5 ADH1B TMSB4X PARP10 CYP4F2 IFNA4 REEP6 ACOX2 DLD JUN HMGCL PARP3 EGFR OSTC HDDC3 CYBB SLC27A3 SDHC AADAT ENPP2 ACOT6 ACAA1 DPEP3 ACACA NRAS SLC1A5 DPP4 MS4A15 EHHADH PRR5 VCP ADH1A GSK3B RXRA CYP4F22 HACD3 ALDOA CD44 CHAC1 SERINC1 CYP2J2 SLC7A11 RDH11 EPAS1 RAP1GDS1 PEDS1 MIF PLIN2 SDHD ZFP36 ENO2 ADSL IFNA2 PTS FAAH CA2 ADAMTS13 IDI1 ENO3 AOC3 ACSF2 RRM2 HSDL2 LPCAT3 SLC39A7 MDM4 CBS BRD2 CGAS ACSL5 SMS MID1IP1 PEX2 SUCLG1 PEX3 CBR4 SLC25A28 AKR1C1 ARF6 PDK4 GSTZ1 RBMS1 CYP2C8 DLST MDH2 IFNA8 PRDX6 BRD3 ACADS CPEB1 THRSP ACOX1 ATG16L1 ALDH1B1 ALAD TP63 MCEE HMOX1 IFNA7 METTL14 PSME1 MYCN AKR1C3 CYP2C9 ELOVL2 HPGD HSPB1 LPIN1 STAT3 SOX2 TYRO3 IFNA14 FURIN RPL8 RARRES2 CA9 ACAA2 TP53 CREB1 PIK3CA MAPK9 CLTRN SCP2 FAAH2 ECI1 FBXW7 TGFBR1 ECH1 MAPK8 YY1AP1 TXN

Column: Table_3.csv--Table_S3_Primers_for_RT-PCR
Genes (8): DDR2 PPP1R13L AADAT SOX6 SLC22A5 ACSF2 ACTB ACAA2
